Gene lists read by software from the paper's tables and supplementary files (Rummagene). Names were converted to human gene symbols, whatever the organism studied; row order is not kept.

Genes (2371): SIRPG, B3GLCT, KRT9, WDR5, SLCO1A2, SLC2A4RG, DNAAF5, ZNF562, RPGR, DPP6, NONO, PNMA6F, NDUFB11, IFNA4, PRR27, MAK, MEDAG, ROS1, GPR143, SNRPD2, EEIG1, ATP5IF1, HMG20B, RWDD1, NINL, APEH, FLT4, TECTB, TMEM45A, ADH7, NDUFA7, APOBEC3F, USP40, MBP, FGF18, ACOT13, H2BC4, GLOD5, PPARG, FBRS, S100A8, LIPG, ATP6V1G3, IFT80, MTRES1, ACSM6, NME9, GSTK1, ARMC9, SMARCAD1, PRDM11, KRT71, MCOLN1, CFAP90, FASLG, MINDY4B, MGST3, NCALD, TAS2R43, FOXR1, KIR2DL5A, SLC39A3, TPM2, HSPB9, ASAH2, NKD2, OR6S1, ZNF346, GPR153, CCT6B, TMEM35A, PADI6, SON, H2BC5, NKTR, LOXL4, SEC61A2, GOLGA2, LRRFIP1, SCN8A, DYNLRB1, UHRF2, GLT8D2, RAB2B, NREP, PTDSS1, TSPOAP1, TTC38, CRTC1, NSD3, SMOX, OST4, LRRC37A2, SCNN1D, MGAT3, ADGRE5, FAM228A, RRP15, TMEM205, HIP1R, PPP1R15A, BCL2L15, GNPTAB, HOXA10, GRIPAP1, WDR45, PFKFB3, ZNF451, SLC43A2, HYCC2, EEF2, LRRC8C, AQR, HTRA3, ADGRG5, CALU, SRRM3, SEPTIN8, CD1B, AMPH, FBXL13, TKTL1, ATP1A4, PDE4A, CALHM5, LIPN, DEGS2, CLEC19A, ARHGEF40, SMAD7, NPM3, FZD4, ATP2A3, MESP1, LEPROT, SAP30, SUN1, WNK4, ANKRD30B, EIF3L, RPL29, LYZL6, NDUFB2, COMMD6, OMD, DISC1, SLC61A1, VCAM1, TYK2, CELF4, SCPEP1, SMC2, KMT2A, TLCD3A, ZNF587B, OR5C1, LRRC38, CLIC6, TRIM40, ANKRD30BL, SPIB, LTA4H, ABCB1, SOX7, TPRKB, IFTAP, SLC20A2, DMAC2, GOLGA8A, RUNX3, OR2AT4, SORL1, ANKRD13B, ABCB6, PELI3, P2RX4, TECTA, MAP4, DHPS, RPL28, ERLIN2, TRIM47, GH2, HOPX, KRT40, STRIT1, AGAP1, ACLY, NFRKB, SH2D1A, ADORA2A, NECAP2, PIK3C2B, KCNK10, CMTM3, MTFR1, SCYL2, RGS2, RASSF7, NFIA, ARRDC5, PCED1B, DMRTB1, LRP11, CASP14, BEND3, SPINT2, OR2H2, LEKR1, PBK, RMDN1, SLC8A1, EOLA1, RPUSD1, NDUFV2, ZRSR2, MAT2B, IL27RA, TRAPPC13, METTL3, KIAA0930, FOSB, KATNAL2, CAMK2D, TIAL1, JRKL, SYNJ2, VAMP1, KIR3DL1, CCZ1B, VPREB1, NUDT16L1, GRINA, IGLL1, NUGGC, PNN, SRGN, PAN2, TICAM1, ATP5MC2, SMO, TSSC4, SLC38A2, SSTR2, TMEM184A, CLDN5, SETD9, TRIB2, CABLES1, CYP4B1, TST, STPG4, CLDN10, TNFRSF1B, CRBN, S100Z, H2BC12, CAPN14, GNL1, SMG7, EDEM1, TBX15, ACTR1A, SPTBN1, BRSK2, CNTNAP3B, WDR6, MOB3B, MIA2, MYO6, ITPRIPL1, CYB5R3, CIB1, EBP, MCRIP2, OR10G6, KLF13, SAXO2, ABHD1, KRTAP5-5, ZNF317, CMTM7, TFPI, TWF2, DOK1, GIMAP5, TEX38, SLC11A2, EPN1, MRPL50, RCAN3, PSME1, FAM53A, ZNF551, FBXO32, ERBB3, ADAM2, NR4A2, PSMC4, SH3BP2, JPT2, SLC35F1, HCRTR1, ZNF257, TCL1A, SIM1, CELF5, SPMAP1, SFMBT2, TPRN, TNFSF14, LSM3, ITM2C, LEMD1, CRYBG3, P2RX5, SLK, TMEM203, ETAA1, PGAM1, ETNPPL, PSMF1, ANKK1, FAM171B, OLFM1, ADAMTSL2, TRIM41, HIBADH, EDA2R, CRYBA2, FAAP20, ITCH, REEP2, ECPAS, MAGEB17, MEIS2, SPTLC1, SSX5, TMEM43, NPTXR, SREBF1, MSANTD1, PTPN6, TRH, DEF6, TMEM14A, INPP5A, OLFML2B, PIGC, ZNF468, DENND1C, C1orf122, SLC8B1, FES, PSMD2, TMEM59, AHNAK, NCKAP1, MARVELD2, ABLIM2, DUOXA1, ASPSCR1, TSPAN31, NPIPA2, AP2M1, STRN, IRAK1, RASGEF1A, ISM2, PACSIN1, KLRC3, KDM6B, GZMH, MAST1, AK4, ARHGEF18, SETD5, NINJ2, MTMR2, SH3BGRL3, EPHX2, TNFAIP3, UBE2J2, TBC1D13, CBLL1, RGSL1, DDX50, NPIPB2, SLC16A9, MTNR1A, LYPD6B, KHNYN, CACNA1E, NSUN5, GKAP1, PLAAT3, MED12L, IL20RA, ZFC3H1, SLC2A5, PDCL, IKBKG, RIMBP2, WDR76, RPL39L, CCNO, DCDC1, RPL18A, CD244, CASP6, CTDP1, TMEM204, SLC9A5, SCARF1, OR13C3, SCAPER, SHISAL2A, INPP5K, ASCC1, PRMT7, KRTAP10-1, C17orf100, MTURN, UBAP2L, HHLA2, KLHL6, DNM2, DSEL, COPZ2, ATRN, RANBP2, CSRNP3, BTN2A1, TP53RK, COASY, LRRC51, EDEM3, MAP4K4, TBC1D24, SMKR1, DRC11, SELP, BEST4, PASK, GPR87, STXBP1, VPS51, HLA-DMA, FAM120C, ANXA7, SYCP2L, TIGIT, MT-ND4L, BZW2, DLC1, SORBS1, TRPM3, LRRD1, VIM, ZNF598, NFKBID, CD69, SRRT, REG1A, CHMP3, IRS2, PRKCQ, RASGEF1C, EPGN, KRTAP2-4, MAGOHB, HAVCR1, HSPBAP1, SIGLEC12, GNLY, RAG2, SNAP91, CEP95, BPIFA3, UBE2A, OR13C5, ACTR3C, PIGB, RBBP6, GFRA2, RTL5, RTN3, LETMD1, KCNK12, INPP5E, TLK1, VPS53, KCTD20, STEAP4, TUG1, MESD, MAVS, CYTH4, RALGPS2, RSRP1, PCM1, MS4A4A, DHRS11, SCEL, SOAT2, NEUROD6, UBE2K, FBXL2, ELAC1, RBKS, CLIC4, RFXANK, SNX29, ARHGAP21, MYF6, RNASE6, C14orf132, MBTD1, NME8, WAC, RBMY1F, BACH1, TMPPE, DNAH12, EGR3, AOC2, DLK1, GABBR2, LSM2, MLANA, PROP1, TUT4, PIP4P1, LGALS9, ZNF25, UBAC1, COPS7B, DCXR, SHLD2, PGLS, CLEC2L, DUSP1, DBNL, IGFL2, BLK, GOLGA6L10, C3orf52, PFKP, THBS3, IL11RA, DDT, RABGAP1L, AFF3, CT83, PPIF, BBS9, FAM111A, TSC22D3, OTOP3, DCTN2, NOL4L, CBLIF, KRTAP4-2, DYNC2LI1, IFNA2, GALR1, ERMARD, HDAC10, DAO, HSPB1, GLIS2, TTC29, SORCS1, SYTL2, TMOD4, RASL10A, EIF6, SH2D3A, KHDRBS2, NPLOC4, CPN2, CCDC18, PAK6, MTHFD1, EHMT1, DBI, CHMP1B, BGLAP, CCL4, PLXNB3, TAS2R45, CCR2, MAN1B1, CDH2, SNX17, ERCC8, MRPL4, NKG7, IL7, KLHL12, STXBP6, RRAS2, TMEM39B, SLC4A8, BACH2, FFAR2, KLRF1, TMF1, DDX17, CALCR, CD40LG, PARVG, TRIM23, AREG, HOXA5, KLHL36, COX6B1, SEMA5A, PICALM, ESRRA, TPST1, ATXN10, TP53I3, IDH3G, KRT36, DUS1L, SSMEM1, SIGMAR1, CNN3, RABGEF1, TMEM181, USP48, ATP2B2, PPP1R14A, S1PR3, RGS22, GNL3L, CA10, MYO1A, EPHA8, SNAPC4, PHGR1, MTMR12, DCAF11, POMT1, SSR4, ENO1, NRG2, DRAXIN, AUP1, IARS1, BEX3, OBP2B, HIPK2, QTRT2, CEP43, PRKCB, VMO1, LMF2, HUS1B, KCNE5, PLP2, BDNF, HDHD3, LIMS2, PPP2R2D, GTF3C3, ZNF672, ORC5, JAK3, SENP3, ZNF746, DTX2, DISP1, TUBB1, SPP2, C17orf67, FSCN3, CATSPERZ, CXorf65, POGLUT3, RNF216, AGO3, YWHAH, PEX10, TMUB2, RAB7B, C2CD2L, AKAP10, CCL4L2, ZNF182, MIF, EWSR1, GFY, JAKMIP2, PSPC1, EFHC2, TBX6, GPX1, AKAP12, ST13, AS3MT, MYL10, DEFB108B, CCDC178, TMEM115, ZSWIM4, ATAD3B, MYO15B, ALX1, FLOT2, KCNK18, SERP2, TESPA1, EFCAB12, BTD, UTP14A, RHOH, RAB40AL, DBP, H2BC8, CCDC158, CD2, ARF1, AKR1C4, NCR1, TNFSF9, ATG13, CAPN1, MICOS10-NBL1, SNRPB2, CRNKL1, RFC5, ATP6V0B, MFSD6, VILL, LGALS2, OR51A7, ELSPBP1, UBE2I, TRADD, PIK3C2G, CLXN, CLMP, SUSD2, AKAP5, NPTN, AKT1S1, LIMS3, AMZ2, HS3ST5, CTSA, RUNX1, YBX1, PCNX4, VIP, TPO, MKS1, EPB41L4A, PRPF40B, MYORG, CTSG, PUSL1, NUPR1, TREML1, CSPG5, HERC3, GATA3, TIPARP, CENPS, NOX4, ETFBKMT, ITGA6, CFAP300, GPSM1, SIT1, NISCH, RFX2, PAWR, LARGE1, TAS2R1, TBX4, FRA10AC1, BANP, APH1A, CACNA2D2, PDE4DIP, VPREB3, KRTAP9-3, A3GALT2, COL18A1, TAS2R7, ZBTB43, MINDY2, TTC9C, NR2E3, TAF1L, ZFHX2, GZMB, RHOB, HMGN3, LHX9, RAET1E, CHD3, PPP1CC, ANGPTL1, TXNL4A, RETREG3, ST8SIA3, MGAT4B, SYT12, HNRNPA3, DMBX1, CUEDC1, WNT4, DEFB132, PIH1D2, SBF1, CEP70, ANKRD55, TFG, BORCS6, OR52I2, TGM2, MAMSTR, AP1G2, CSAG1, MMACHC, TRIM15, IQCN, TUBB4B, KIFAP3, AKIRIN2, GPR108, CCDC59, SMAD4, GLI2, TUBA1C, CRLF3, NUBP1, TPI1, FAM234B, GTF3C2, MLF1, PPP4C, CD40, CCDC142, MAN1A1, SYT3, MADCAM1, TPM3, KNG1, HDLBP, MTMR10, ANKRD33B, NAPA, SGSM2, NPIPA5, RPS6KB2, BASP1, KIF17, LGI2, PHF20L1, RSPH3, OR7G1, PSG1, MS4A7, LRSAM1, DNAH6, ENPP4, ABCG4, CHPF2, FOXD1, ADGRF4, PSMG2, TECR, TGFBR3, IQCM, ATAD3A, PON1, CDCA8, PHF21B, PPIP5K1, ZNF569, NRCAM, FBXL16, MCAM, KAZALD1, SOWAHC, NDST2, RPL36, MPP7, CA5B, POLR2J, VIT, TMEM259, MLLT10, CSHL1, INTS8, CNTNAP3, GSDMB, TBX21, PLEKHO1, APCDD1, ZNF365, CALCRL, PLEKHH3, TYW1, PLA2G12A, ITGB5, SLC43A3, DNAJA2, EOMES, TSPAN11, PIDD1, TPRA1, TTC39C, HLA-DQB1, NRXN1, STX16, C19orf53, TBC1D20, USP42, ITSN2, CEMIP2, GBA2, NUTF2, SLC35E2B, YJU2B, TET1, TMEM229B, GGTLC3, LDLR, SLITRK5, TPPP, ACYP2, SH2D2A, IL6ST, CLCN6, ARID5B, TFPI2, SNRPA, TCERG1L, ITGA2, GSR, MMAA, FAM169A, PPP2R2A, KCNH5, NPIPB12, CEP15, PLXNC1, YPEL1, SNRPD1, CDS1, POR, MT-ND1, TNFRSF25, SPON2, BTN1A1, VSIG8, NME5, CCDC148, TOMM5, ZNF658, FRY, ERGIC3, RPS6KB1, TMED4, SPATA4, SPPL3, INTS6L, ULK2, ZNF726, PLEKHS1, ARHGAP26, PPP1R18, RPS2, FAM186B, STOX2, PRAF2, PRDX2, LSMEM2, MXRA8, PHB2, RASGRP2, ZNF81, GPAM, TSPAN2, TTC6, SARDH, FAM228B, DDHD2, NADSYN1, TIPE2, PRSS23, PRDM4, RMDN2, TNK2, OTOP2, FXR2, ZNF443, CRIP1, UACA, TNFSF4, MTCP1, GOLGA7, KASH5, TBC1D4, MT-ND5, USPL1, GATB, INO80E, SPAG8, TXNDC17, RNF41, ZNF185, MLLT1, NOP2, JMY, GFRA1, DNAJC30, STIM1, XPO6, HROB, SERINC5, SNX22, SPEF1, PNPLA2, LMAN1L, OGG1, TDRD3, CXorf49, ARHGEF7, ACOXL, PRR32, GAPVD1, COX7A2L, USE1, SRSF5, CCDC180, UXT, TTC32, KLF11, C7, IL16, WEE1, MYH14, ERAP2, AKAP8L, PAOX, COL23A1, TBXT, LAT, CEP78, CLDN7, CAVIN4, NLGN2, LBHD1, FLT3LG, HNF4G, RALGDS, CYB5D1, CKS1B, GNGT2, ZFP90, CFAP74, GABRG2, TMEM132A, ALAS1, OTUB1, CPNE1, P3H4, TMCC1, HOXB3, RLBP1, SPEM2, SH2D1B, SFTPD, PDE4B, LYAR, OTUD7A, CBX6, UBASH3A, TOGARAM2, DRC12, EIF3G, LEPR, EEF1E1, STK36, AKAP1, ANKFN1, HYCC1, GOLGA8Q, ADAMTS12, AJAP1, METTL15, CDH1, OR52K2, SETBP1, UMODL1, SLC19A1, KPNA5, ORC6, GSTM1, ZNF44, SMIM17, HTRA1, LAIR2, SLC25A11, CDK5RAP3, IBA57, ZNRD2, CCNA2, ORC2, PODXL2, TSLIG3B, KIR2DL4, ATP2B4, RPL41, TBC1D2B, HAT1, CYP26C1, C16orf78, SMIM7, MAP2K2, CACNA1I, KIF4A, NDUFS7, BCAR3, FAM209A, PRAMEF15, NPIPB15, CARD16, CD79B, TP53INP1, PLAU, STAT4, TREM1, DNMT3A, ZNF891, ULBP1, METRNL, USP37, NUAK1, HM13, GSC2, SPMIP11, RSPH14, ALG1L2, TMEM222, UFSP2, KRI1, SNAPC1, TNFRSF14, GABARAPL1, HAX1, RRAGA, BTG1, AVPI1, USP17L1, ASAP1, DVL1, PAPOLA, GFI1, MCF2L, ZNF416, NRIP3, NFE2, U2AF2, TSSK1B, GABARAP, NBPF15, GFI1B, ASCL5, TCHH, AKIRIN1, PALLD, MLEC, NPY4R, ANKRD36C, ADCK1, PBXIP1, CHKB, PIKFYVE, TMEM254, RPL23A, WWP2, RD3, WDFY4, ARHGEF1, PRKAR2B, ADGRF1, BMAL1, PARP11, G6PC2, RECQL4, OR5B12, FAM135B, TRRAP, GATD1, PHF20, TTN, PAG1, CCR9, TGIF2LY, LOC112267881, IGFALS, KLHL20, RAB36, CPS1, GABBR1, TMEM106A, HAPLN3, LRRC27, APOA1, TTLL13, PRKG1, GTSF1, KBTBD6, DEFB130A, SNRPC, OXR1, MOV10L1, FRS2, FAM222A, TP53, H2BC14, ZSCAN1, XCL1, SNU13, ZNF581, SF1, GRAP, PTDSS2, ST3GAL2, TUBGCP6, MSH2, FRMPD2, MAPK8IP3, PPP1R3E, MZF1, CAMKK1, MARS2, MAX, TMEM219, SUPV3L1, CIMIP2A, POLR2E, TEX26, SACK1B, SCGB1D2, SHC1, HVCN1, CFAP52, RIMS2, SPACA1, ADAM30, DDB1, ATP8B2, PDE4D, CGNL1, IL17RA, CCL3L3, AFG1L, KIR3DL2, MAPKAPK3, MTAP, NDUFS8, ZNF674, OR1J2, ZCCHC18, PRRG3, ZNF207, NAA16, UBQLN4, ZNF438, LACTBL1, CKMT2, FHIP2A, ACBD5, ST6GALNAC3, OXER1, SPDL1, HMGCR, TNFRSF9, FNTB, GATD3, MBD3, TXNRD3, MYBL1, PLAC9, FPR3, FGD1, VSX1, LILRA5, RNF130, FLRT3, AHCTF1, ZMYM5, CNKSR2, CCDC33, VPS13B, DCBLD2, RANGRF, GHR, LCK, TMEFF2, NOL7, POTEM, SMIM14, ARMH1, PSMD13, RAB11FIP1, CYB5R1, ERICH5, MAB21L2, PPP6C, ATG10, ACSM2A, PNLIP, SSR2, NACC1, ARL4C, GALNT9, EXOC7, PSPN, CFAP45, RDH12, MXI1, FASTKD4, TNNT3, RPL36A, KRT78, SEPHS2, PCYOX1L, DHX16, ARPC4-TTLL3, FAM76A, VWA8, AAK1, TAOK1, GABRR1, ZNF345, STMN4, GAPDH, UXS1, ZNF541, GNA15, ANKRD28, DYNC2I1, SLC28A1, TRIM42, CD70, SORCS2, DNTT, RELL1, MYH11, RNF121, SLC22A14, PIAS1, ADAMTS19, COMMD9, OVCA2, HRNR, FBLIM1, MFNG, CDRT15L2, MPPE1, FBLL1, SRM, CNTNAP4, IGDCC4, IPO5, RBM4, ZNF304, MFF, LMBR1, MAP7D2, LYPD1, MTERF3, GDPD3, MAF1, IKZF1, KIAA2013, MGRN1, FAM53C, MIA3, C1QTNF1, MYLK2, POU2F2, ANO5, MRPL13, ST7, CCND3, PPP1R16A, KLHL23, ACP3, CBX5, YIPF6, OR6C74, ILK, MARCO, RPAP2, DEAF1, KCNK6, ASZ1, NKAIN4, RBCK1, FEZ1, CFHR5, PARP1, SOX17, ADAMTSL5, ARMCX5-GPRASP2, TMEM11, RER1, DAP, LDLRAP1, MAST2, ARF3, SEPTIN6, KLK4, VEZF1, ANXA1, FOXL1, NHP2, OSCP1, CRIP3, FBXO33, PABPC3, CCL25, PSMD5, NPDC1, OR51V1, TBC1D2, ZNF217, USP20, ARHGAP19, PHAX, KIF7, WWC2, SLC2A11, SLC31A2, TSPAN9, PTGDR, SEPTIN11, PTCD2, MAP3K13, VPS28, THAP2, TSPAN32, MFAP4, ANKHD1-EIF4EBP3, PLA2G15, DEFB127, TMEM101, DCAKD, ECH1, AGFG1, ZFTRAF1, CST9, MAP9, STYK1, DGKA, MAGEA2B, KBTBD8, RIMKLB, NDUFA11, OXA1L, RAB40C, RPS6KL1, SRY, BBS5, IGLL5, LCOR, WDR3, CEP350, KSR1, MARCKSL1, PEAK1, ROPN1, FGD5, SNTB1, PREB, PNP, KLK12, FAM227A, ATF3, LHX4, COL14A1, CEACAM3, PTCHD4, COQ10B, PMP22, TPRG1, SLC25A22, RFX3, NCOR1, PPP2R2B, B3GNT9, CYSRT1, MRPS34, D2HGDH, TCP10L, SLC1A7, DAB2IP, OR1J1, KLF6, PLB1, SDHA, PRKACA, OMG, LMO7, C12orf42, WNT2B, CDCA7L, ZNHIT3, SYNGR3, SDR16C5, TEKT2, FCRL6, MYLK, LHFPL1, TRIM14, PDGFRB, DERL1, UNC5CL, MLX, WASF2, MUS81, UTP23, SGK2, MAL, RPL34, DHDDS, POLR2F, TIA1, MFSD12, MXD1, DALRD3, SIRT2, HECTD2, ATP5F1A, ANTXR2, TMTC1, PRF1, POF1B, KCNB1, ALG13, CBARP, KIAA0825, ADORA3, HGS, RGS9, GPATCH1, BIN3, UMOD, ZNF518A, SALL1, PMPCA, MST1, PRMT1, ARRDC1, FBH1, POLA1, HEXD, CSNK1G2, H1-1, ADGRL4, STAM, TMEM108, AQP3, SGSH, CXCR5, GEMIN6, ZC3H11A, DYNLT4, OR2G2, FMO1, NF1, ZFR2, PRKAR1B, NMUR1, TATDN3, C1QBP, ZSCAN5B, CDHR1, KIF16B, CNTN6, SLC5A6, SIGLEC9, ACSS2, KIR2DS2, NGEF, COPZ1, CAMK2A, POLR2K, SPATA2, VPS37A, TMC8, MDM4, FBN3, ZBTB22, ATP10B, CHD1, ZNF28, SFI1, HNRNPK, PRSS37, CEP44, LRRC49, MROH2B, PPM1M, CPNE2, WDR82, KIF27, TUBB, SUN5, KCTD1, PTH2R, ERCC3, UCK2, SINHCAF, C5orf34, LRRC69, FXYD5, RAB11FIP4, PIK3C3, PRAMEF14, MED22, HPS6, LMO2, BCKDK, RCL1, RETN, ADAM12, CEL, PSMA7, SYT6, ZNF487, IL36R, TNN, TRAT1, AZGP1, NUTM2D, ILF2, FKBP1A, FANCI, BCO2, ELN, BACC1, FKBP11, ITSN1, THEM4, SENP1, HRCT1, NSMCE1, MCUB, MAFG, P2RY12, XTBD1, PIGZ, ZFAND2B, MYC, DHRS1, EPOP, NPIPB8, RMI2, TMEM179B, SLC4A4, OR2AG1, TCAIM, ACRBP, CD180, SPIN4, WHRN, MATN1, SERTAD2, STT3B, CXADR, FMNL2, TMUB1, GRXCR1, CFC1, FERMT3, CRCP, NPIPA3, G0S2, LRRC3B, RSPH4A, TOR4A, ERBB2, TMEM86A, PPP2R1A, THY1, EBF1, CARD19, TPPP3, ADARB2, MRGPRX2, ZNF19, ARFRP1, RPL26L1, NOX1, GZMA, DNAJB5, SAP25, HTRA2, SUSD3, ZNF862, OTULIN, RACK1, BBLN, MAGEC1, ITGB3BP, BRAT1, FAAP100, ZNF404, CC2D2A, COX8A, EIF3K, ZNF428, DMAP1, LY9, MLC1, TAPBP, IPCEF1, PPP1R27, PDHA2, ACAP1, CUX1, NLRP3, ALKBH7, C1orf21, KBTBD7, FTL, NPM2, HPCAL1, RIBC2, TLCD4, LMNA, METTL23, NOXO1, INSYN2B, UROC1, VKORC1, AKAP9, UBA7, SPCS1, CNTLN, TUT1, PDPK1, SPATA31F3, PER3, CLPP, CYP1A2, MSR1, HHEX, ERICH4, ARMC3, OR6C1, TP53TG5, FZD2, HS3ST1, KIR2DS4, KISS1, GUCY2D, PIGL, ADAT1, RELL2, PLD4, AFAP1L1, ATM, SERPINH1, UBXN8, DOCK8, MPDU1, INPP4B, CA2, POLDIP3, PFDN6, CDHR4, GPD1, LRFN2, MROH8, CACNA1F, ERMN, EXTL3, ZNF621, ATP5MC1, ZBTB25, PCDH18, PRRC1, GNG5, PSD4, EGFR, COPG2, RPL7L1, DCAF13, ENTHD1, ERICH2, ARHGEF2, GNB2, ZC3H11D, BORA, RABEP2, CLIP4, TPCN2, BTBD17, KRTCAP3, BRSK1, ZNF383, ATP5MF, NLRP5, COX7C, TCF7, SAMD7, CNTRL, PIF1, CPTP, PRKCD, FXN, FBLN2, ZNF350, TMEM14C, NCLN, RFT1, SNX10, ANKRD42, DMC1, LYPD4, TOMM40L, PIP5K1B, ITGA8, DLG1, ZNF287, P2RX1, VIPR1, IAH1, CD27, ZNG1E, ACVR1, RABGAP1, DUSP2, CCL3, SIN3B, UGT2A1, PDE1C, TAX1BP3, LUC7L3, GNAS, SCAND3, LRTM2, SIRPB2, NCAM1, TAGAP, CCDC179, CORO2A, ZNF260, KHDC1, PEX11G, ATAD3C, MROH2A, METTL8, NF2, ZNF501, LRRTM1, SLC22A12, RPP30, AUTS2, UBR2, ATP5F1B, EFCAB11, SLC15A4, MPI, CTNS, KCNV2, AKR1D1, PLXDC1, RPP38, DACT2, LIPM, MUC21, ELOVL1, FBXO41, CD200R1, NDUFS6, STAU1, CRAMP1, SCAMP2, AKT3, INKA2, HAS1, COPS9, TMEM54, HSF2BP, C10orf143, LTBP3, NFKB1, ASPN, RPA4, RESP18, NAP1L4, SNCAIP, CPSF6, DTHD1, DTNA, PCBP2, SV2B, EPHA7, FOXK1, SIVA1, ARFGAP1, CDIPT, HSPB8, AKT2, CHST9, MRPL55, NRXN3, SLC26A2, CDC14B, PCK1, LPA, SLC30A8, SLC44A1, CFH, ATP1A2, PTPN4, UBL7, ZFYVE28, RHOG, TEX30, PPP1CA, UBA52, MLXIP, DDX39A, DNAJC1, RPL31, ARHGEF6, MATN3, ATG4A, ANKRD27, HTR3C, DHFR2, WNK1, ADGRG1, ITIH3, RAG1, ADIRF, PPM1D, MPV17, GRPR, ZNF625, MTUS2, SPOCD1, PLEKHG6, DIO1, KYAT1, LOC112694756, TRIM7, RPS27, CLCF1, RIPK2, TAF5L, RCAN2, ATMIN, PPARD, NDUFV3, NETO1, NDUFAF3, DYNLL1, MCF2, S1PR5, SAMD3, SLC16A4, TPCN1, CD72, TRIAP1, TMBIM1, PDE7A, PCDHB9, FCRLB, PLCB1, LSMEM1, NBPF10, PAX3, NELL2, CPE, CEP120, SIX3, YDJC, NKX2-8, LOC100129098, IMPA2, LCAT, GHRL, MYO3B, SPRYD7, ZNF414, RRAGD, GPX4, ARVCF, LAMA1, TM4SF1, ACAA2, TBC1D10B, KNDC1, FRAT1, PDE11A, MLF2, CDC42EP3, C8G, CDK19, PHGDH, CYC1, DEFB1, SETDB1, OR11L1, SLC35D4, KCNJ13, NEK7, TLK2, LTB, SLC25A6, NUDT19, WDR89, TTC17, FKBP6, OVCH1, ABCB9, ALKBH5, PNMA6E, PCDH1, F2R, ZNF292, LIMS1, B3GALT1, ANKRD36, UBE2V1, GPR68, PTPN22, DCAF8, PLPP5, ADRB2, C1orf162, ZKSCAN2, SLC12A8, CIITA, TUNAR, STAC2, CMTM5, FAM9B, BCL2L13, E2F8, POLD4, CTNNA2, TRABD2A, GAS2L2, FEV, ABHD8, LCT, LDLRAD1, TFAP2B, FGFR2, ATP5F1D, KLHDC4, APRT, GABRE, CFAP54, TCF15, INF2, CNST, TAB2, AGPAT4, OR8G5, PTGS1, RORB, PRR16, RBMX, MYD88, GML, NPIPB9, ETNK1, PARP8, FOLR2, STK16, KRABD4, PIP, UBL4A, FCRL1, CKAP2, PKM, OR6B1, IL36G, PMS2, CDC25B, KMT2B, MMP23B, KCTD12, FAIM, DNAJC4, ADAMTS7, MRPS22, CLN3, TMEM244, FXYD4, MYO10, KRTAP21-1, E2F4, HLA-DQB2, XPO5, CD22, DMD, LYPLA2, SEC31B, SYT17, TMPRSS2, C6orf132, MYADM, BAIAP3, SMG1, PRCD, HYDIN, TGFBR3L, LMO4, UBR3, TSPAN18, H2AC15, PRR29, CIT, TTC14, VAMP3, SLC35E1, HOXB4, B3GAT1, PSEN2, PRXL2B, NOTCH2NLA, EIF5A2, DNAJB11, MSRB1, TZMP1, ZKSCAN1, KDM5B, SLC37A1, MTSS2, ADD1, SOHLH2, PNRC1, ZNF512, TEKT1, NIBAN3, MT-ATP6, FOS, MRPL41, FBF1, TDRD10, PSMD3, NR1H2, A2M, KCNA2, LRP10, DCTPP1, LRRC9, SPG21, ARPC1A, FADS1, TMEM183A, STK11, ZNF101, MEX3A, TIMM9, GNB1, TAF6, GLYATL2, ZC3H3, TBX3, RPL23, CFAP65, SMTNL1, AIF1L, P2RY13, LMAN2L, ULK1, PYCARD, DARS1, BHLHE40, OLIG1, POP7, IRAG1, AVEN, KLRD1, CHST2, MTERF4, POSTN, RYR2, AKR1C3, SSU72, TNF, PUM2, SLC2A3, BOK, LEPROTL1, ADAMTS20, SAT1, PA2G4, POLD3, CMC1, GRIK3, PTBP3, GLS, PPIB, FAM89B, CCDC85C, NUDT22, PCDHB12, OR6C68, AGAP9, SPACA5, GRK2, HDGFL3, TNFSF13, NT5E, PILRA, MOSPD3, FGFBP2, CEBPA, LXN, CREM, SSC5D, ANP32B, TAPT1, IL10RB, DDIT4, CERK, TCEAL9, ANGPTL5, NARF, HENMT1, PI3, BRD3, RSKR, POLR1D, LRCH3, NDUFA2, PRPSAP2, JMJD7-PLA2G4B, NR2F2, BFSP1, NAA10, PSMD8, MZT2B, WDR83OS, ANKRD30A, SIRPD, LHPP, KRTAP10-11, CD82, VEGFB, DEDD, COL20A1, RHEBL1, ARHGAP42, DEDD2, KIF19, SNTG1, NDUFB4, WNT8B, STUM, HDAC11, GHRHR, SLC25A14, LOC400499, EEF2KMT, MAGEB6, IKBKB, HMGB3, PTS, OR2Z1, PPP1R21, OR10W1, PBLD, FAM47C, SLC26A5, PLP1, GPS1, TSEN15, ID2, HSF1, LDAH, CALML3, MAGEC2, H2BC3, MUC1, ALG3, JTB, SOX13, MDH1B, ASCL4, GCDH, TBC1D17, SLC71A1, TMX4, FGF1, FBXL20, LSM4, FCMR, SLC30A4, TAFA5, CERS6, GIMAP6, UBE3B, OSBPL5, RPS15, MT-ND2, ABRA, TOB2, CSF3, SIRT7, PIERCE1, PLEKHB2, PDSS1, CSNK2B, PTGER1, SERPINB13, PYHIN1, ZSCAN30, LINGO2, CFAP46, PABPC1L2A, LOC102724197, TRIM48, KLK7, CTBP2, UPF2, OR51G2, ZNF254, FADS3, TMT1B, BRICD5, LOXL3, EPC2, EHBP1, ZMYND12, KCTD11, CMKLR1, CABP4, HPSE2, UTP4, ZFP64, SGCE, RGS19, WFDC10B, CEP290, HOXC4, MBD5, CCDC22, CD93, TMEM129, SLAMF7, ZBTB40, ALPK2, ZNF215, DCAF4L2, ZDHHC8, SEMA5B, VPS52, MYH6, COL1A1, MRPS5
Column: 41440_2025_2164_MOESM3_ESM.xlsx-5_TWAS_sysBP_Individual-GeneSymbol

Paper: PMC11972964 (part 3 of 7)
